Gene lists read by software from the paper's tables and supplementary files (Rummagene). Names were converted to human gene symbols, whatever the organism studied; row order is not kept.

Genes (522): BAHD1, PRC1, GORASP1, GPD1L, TUBB3, ALS2, TRIP11, NR1D2, SAMD15, CEP85L, GTF2F1, EPS8L2, SLC38A1, MYBL1, LYRM1, PAPOLA, ADGRE5, POLR2H, PEA15, H3-3A, ACO2, ELP5, TRAPPC9, PGRMC2, PPP1R3E, TSACC, TSPO, BCAR3, PFKM, CNEP1R1, PIERCE1, KLHL21, DYRK1A, ZBTB2, PANK1, ZNF491, TUBA4B, DNAI1, HNRNPH3, PICALM, SUMO3, IK, FER, PNPLA2, CREBRF, FMNL3, MROH8, PIAS3, TCP11L2, RETREG2, TEDC1, TUBB6, ZNF276, ARF3, H3-3B, SREBF1, KDM6B, CENPN, KLHL24, SLC4A2, RETREG3, ACTA2, BMPR1A, DNAAF2, FAM174B, LBR, OR56B1, ATXN2L, FBXO27, SLC5A6, TMEM8B, ERN1, TAF11, MRFAP1, ARHGAP5, ARHGEF17, EPC2, PDHX, KIF5A, C1orf56, TRIM62, SOX6, CLDND2, DNAJC14, ACBD5, C1orf54, SLC25A46, LPO, N4BP2, STT3A, ARHGAP33, ATF5, MPC2, RPL3, ASAH1, IL6, FGFRL1, DLG1, FAM53A, ATE1, H3C13, RPS5, COX4I1, DUSP28, SCAF8, ZNF223, RPL30, IFIT3, ANAPC13, BZW1, FERMT2, ARHGAP9, FKBP3, WBP2, SLC27A1, SEC61G, C1orf122, STIM1, CUL4A, ZACN, GLRX5, PEX2, B3GALT9, SUPT4H1, CNIH3, POGLUT3, LINS1, SLC7A5, RDH5, SYS1, ATOX1, PCDH12, NPTN, HSPA8, PHLDB3, TBPL1, PLOD1, SCO1, H3-7, MYL12B, ADGRF3, DDX23, DDIT3, HSPD1, CSDE1, NKIRAS1, RHOA, LANCL1, RBCK1, EEF1AKMT3, CTSA, SYNCRIP, MLST8, RNF138, PRKAR1A, LOC128125816, LNPK, S100PBP, UBN2, ORC4, SHF, AMOTL2, PLOD3, TRAPPC2L, CIMIP6, ARFGAP3, CCNL1, MCM4, ALDOA, BCS1L, DIPK1A, MXD3, PHPT1, TTK, DDX20, EIF3H, TBCB, COMMD5, PDZD7, TIPARP, FBXL8, CSTF3, TOM1, SMURF1, ABHD8, H4C2, TRMT1, NEK8, NME2, PTPN11, DAP3, RPN2, INTS6, H1-2, TP53I3, SMPD4, MNMIP1, RUMY1, CHEK1, DDX1, S100A2, CAVIN3, TRIM45, ZBTB16, ROM1, GPAT4, DPY19L1, PER2, GGPS1, MOV10, KLC1, CTNNAL1, STK25, PACS2, HMOX1, PCYOX1, C12orf57, SLMAP, YBX3, ST7L, PBLD, IKBKG, SLC25A45, TAGLN2, MEN1, ZBTB25, RPRD2, DRC8, DPP9, COL1A1, PRMT1, SLC25A38, ZBTB14, ACP1, MUTYH, GPBP1L1, SSR4, PIGV, UROD, ENO3, SLC12A4, AKT1S1, ZNF22, CCN2, MAGED2, USP11, UHMK1, HEXIM2, HMGN2, MPZL1, GLYCTK, CENPT, ATXN1L, ENC1, CENPS-CORT, MIDN, TAX1BP1, PITPNB, TNS2, LANCL2, ZNF688, FIG4, STAMBPL1, SLC25A22, MBNL2, TXNL4B, ARHGEF1, GULP1, UVSSA, VKORC1, PEX16, ECI1, AIMP1, SGMS1, TGFBR1, GLRX2, PODNL1, RPL26L1, METTL8, SEH1L, SGPL1, HMGCR, ADAM17, TGFB1I1, TPRG1, NFATC4, SCO2, SLC35C1, HYAL2, TMEM9, MRPL28, ODF2, ATP8B2, NUDT21, MAFF, BCL2L12, SRP54, SAP30, NDUFC1, MAP3K6, CCNE2, ZNF436, KIF9, AHI1, MORF4L2, PDE8A, GGA3, KLF4, VIM, ABHD2, KHNYN, EME2, YWHAZ, AIDA, ARHGEF40, KARS1, SESN3, FAM177A1, ZNF846, SIRAL2, NRIP1, PLTP, SPACA6, POLD2, ACAP3, DCAF12, CRIPT, OSBPL3, SUCLG1, TRIM41, PPP4R3B, PLEKHJ1, RABAC1, SHLD2, CBLL1, REX1BD, LEKR1, RPS27A, SPATS2, RNPEP, ATP6V0E2, ACTMAP, TUBA1B, SWI5, TECR, NDUFAF3, STK35, SPI1, PAFAH1B3, MED26, FUNDC2, HMGN3, ZNF200, AIP, NR2C2, MFSD8, CRIP2, NAMPT, SMYD4, UBN1, RANBP1, EVA1B, ZNF225, SEPTIN1, H3C1, TADA2B, HEXB, PIPOX, MALSU1, ANKLE2, MUS81, NRSN2, NCAPD3, BSG, DMAC2, ALDH3A2, TMEM39B, STEAP1B, HMGXB3, POLR1C, SUV39H1, C12orf75, ZNF395, SPRTN, UPK2, MEPCE, LMO7, EPM2A, ETV5, IL4, TRIP12, TGFB3, PUM2, RAB43, ZNF3, SAFB2, PUS10, CCDC9, ZNF219, SLC2A4RG, IREB2, ATP5MC2, DUSP22, NUCKS1, TDRKH, NRBP1, ZNF76, TEX54, CEPT1, CBLN3, PGAP1, RAD54L, IMP3, ASTE1, MTFR1L, GFI1B, DDX17, PSMG3, ECD, METTL21A, USP20, SRBD1, LSMEM1, CD82, TNPO2, UGDH, SEC61A1, NXF1, ZHX1, SLC35B1, RUMY2, PPFIBP1, PEX10, SPCS1, TRDMT1, GRK6, PASK, DUT, RTEL1, TJP2, AP4M1, ZBTB7A, RPUSD3, DDIAS, NQO2, DAG1, TMEM170A, CENPX, DDX56, RNF170, SLC39A13, OR1F1, ADRM1, BMAL1, DDX3X, PLD1, PEX19, HJV, RIMBP3C, GPN1, FMC1, CLUH, SLC8B1, RNF103-CHMP3, ZNF251, LYNX1-SLURP2, PTPN14, SPATA7, PTK2, TRIM13, LSM12, YIF1B, RNPEPL1, PRXL2C, ZBTB1, CACNB3, SFXN3, C9orf78, LOXL3, RAB3C, AKTIP, P4HA2, NDUFV1, GLUL, DARS1, KEAP1, GORASP2, POLR2F, CBR3, ANAPC11, ASS1, HSP90AB1, ANO10, H2AC21, AGTRAP, PSMB10, PIP5K1A, SPDYE10, FAXDC2, MYL5, ASCC1, SHBG, TSKU, PUF60, ZBED5, NR1H3, GPN3, FAAP100, KLC2, ANKRD27, SNUPN, SLC7A6, CRCP, RAB35, RHOQ, GPD2, GARNL3, ZNF24, ABHD5, GPRC5A, RCOR3, ARL4A
Column: 12864_2025_11679_MOESM3_ESM.xlsx-Sheet1-Genes_associated_with_CAR-downTSS_in_pub_h4

Genes (414): FKBP5, CENPX, ZNF395, PPFIBP1, HDLBP, RPRD2, DDX17, DAG1, UGDH, P4HA2, PIPOX, CBLN3, KARS1, ADRM1, FKBP3, CCDC9, TMEM39B, MADD, KDM3A, CBLL1, H2AC21, LDLR, HMGCR, SLC1A4, DCAF13, ALDOA, SSR4, SETD9, YIF1B, SLC35B1, FUNDC2, FERMT2, UCHL5, ZBED5, CMTM5, GGPS1, SAP130, SLC39A13, SCAF11, NFAT5, KCNJ8, CACYBP, FITM1, YWHAZ, GART, SERTAD3, ANKRD37, NKIRAS1, ADAM17, TMEM86B, ANKRD27, DARS1, RUMY2, NPC2, CD82, UBP1, CD63, GUCD1, ADSS1, TBCB, NUCKS1, STIL, DDX20, SHBG, ZNF250, RNF138, PDK2, C12orf57, MPC2, ATP1B1, PACS2, DGLUCY, MNMIP1, ZNF331, SLC39A1, DAP3, PHPT1, CENPN, AP4M1, PPM1B, H3-3B, PPP3CA, MRAS, USP20, RETREG3, H3C1, FAM177A1, PEG3, METTL21A, PALS1, FAF2, FMC1, ZBTB14, GORASP2, MYBL1, PACSIN3, TXNL4B, CNOT8, ZNF200, AK3, COPS4, STK25, PRMT1, SIN3A, TOX4, SLC25A38, PGRMC2, FAM76B, EPC2, ZIM2, PBLD, PTMA, SLC27A1, GJC2, BMAL1, TMEM9, C4orf36, PER2, TOM1, DNAAF2, LOC128125816, PNKP, ZFYVE19, EPM2A, USP36, SPCS1, AKTIP, DDX56, NR2C2, DPP9, IREB2, CLDND2, JAK2, VPS26A, ATF4, NRBP1, TIPARP, YARS1, LYNX1-SLURP2, GARNL3, NDUFAF3, AP4B1, ACAP3, RBM15, ADGRF3, DCAF6, RCOR3, HGS, TEX54, RPS26, ADCY6, TOB1, MFSD8, ZNF219, PLEKHJ1, INTS6, TRIM45, PDIK1L, ATXN2L, SLC25A45, NR1D2, NUDT21, NAMPT, HNRNPA2B1, KLHL21, EPN3, DBNDD2, GLRX5, LYRM1, ELP5, KLHL24, ZBTB25, ATP1A1, MAP3K2, RAB43, DUSP28, ACTMAP, ARMC5, SOCS2, HDAC6, ATF5, ARHGAP33, HSP90AB1, DIRAS1, TECR, TEDC1, NRSN2, SGMS1, TSPAN32, DYRK1B, ORC4, GORASP1, PUM2, DENND4B, KCNJ2, NCOA2, SPI1, H2BC4, RANBP1, HNRNPUL1, MYL5, BMPR1A, SEH1L, PEX2, ANKRD12, DNAI1, ZNF3, THAP6, GPBP1L1, RAD54L, LCN12, SLC4A2, HNRNPH3, RIN2, DMAC2, MAPKAPK3, RTEL1, EIF5, KLF15, HDAC11, KHNYN, CUL4A, PICALM, HSPA8, HSPB7, GGA3, BCL2L12, HSPD1, ATP5MC2, PRXL2C, SOX6, KLF9, IHO1, NCAPD3, PNPLA2, ARHGEF17, DCLRE1B, TMEM170A, RHOA, CSDE1, PEX10, RNF207, S100PBP, CENPT, AMOTL2, CRIPT, GABPA, ZBTB7A, PDHX, METTL8, RFX1, SLC5A6, ABHD2, BZW1, MEPCE, HEXIM2, DDIT3, SWI5, SAFB2, CASP7, STT3A, POLD2, TNFSF4, SHF, RELB, PANK1, FITM2, G3BP1, KAT6B, DPY19L1, NPM1, ISOC2, TDRKH, SCAF8, TNS2, KEAP1, TPRG1, MUS81, ABHD8, PPP4R3B, NDUFC1, WBP2, GLYCTK, NPTN, DDX5, CCDC18, MYOM3, KCNH2, PNKD, MEN1, ACO2, PAPOLA, LPP, DYRK1A, SESN3, SEC61A1, UVSSA, SPAG4, TRIM41, CLUH, ZNF76, CTPS1, GPN3, SLC41A1, SCO1, CSTF3, NXF1, PUF60, MORF4L2, HIF3A, GPD1L, SAP30, NFKBIA, CNEP1R1, SREBF1, PRKAR1A, NR1D1, ZNF436, PPP1R3E, DDX23, SPACA6, DALRD3, ZIK1, SLC2A4, LANCL2, ARHGEF1, FAM174B, PEX16, ZBTB43, ZBTB2, SUCO, MSL2, RPL3, SSBP2, ZNF143, TMEM8B, CLPTM1, NUDT22, MFSD11, H3-3A, PITPNB, AHI1, SYNCRIP, ATOX1, ZNF276, MED26, DCAF11, RTL8B, TRIP12, ALS2, BOLA2B, ATP5PF, PACRG, IK, UBAP2L, FER, TNNC1, SCO2, AKT1S1, UBN1, ESYT2, LINS1, TSACC, ARHGAP5, TRAPPC2L, EPS8L2, GPHN, DNAJC14, STK17A, SLC12A4, STIP1, ZBTB16, SRP54, SYS1, ARF4, CARS2, PROCA1, PI4KA, ECI1, HNRNPLL, ASMTL, ZHX1, SIRAL2, FAXDC2, NQO2, ISCA1, TYW1, MAPK7, ATE1, ETV5, SLMAP, SYDE2, RNF103-CHMP3, ANAPC13, TOR1AIP1, RPS5, TRIM63, UTRN, ALDH3A2, RAB33B, CCM2, PSMB10, CASP3, CAVIN3, PKM, ZC3H4, ARFGAP3, TRIP11, ITGB6, CAPN1, ASAH1, RUMY1, DRC8, CRYZL1
Column: 12864_2025_11679_MOESM4_ESM.xlsx-Sheet1-Genes_associated_with_CAR-downTSS_within_heart_p1

Genes (452): BZW1, LANCL2, POLR2H, PTPN14, NFAT5, SLC1A4, HNRNPUL1, ATP5MC2, SPTBN5, GLRX2, GORASP1, NR1D1, RETREG3, SUPT4H1, TMEM39B, MNMIP1, HYAL2, STK25, PDE3A, CENPX, RANBP1, SPCS1, ENO3, HNRNPH3, FNDC3B, CAVIN3, PIGV, SUMO3, UBN2, ARHGAP33, TCP11L2, TECR, SAFB2, CLN5, HPN, GLRX5, ANKRD27, MPZL1, ELP5, SLC5A6, IHO1, ADAM17, ZHX1, MYOM3, PEX16, NFKBIA, TOB1, TRAPPC2L, HSP90AB1, RUMY1, PCYOX1, TP53I3, ZIM2, KCNH2, GPD1L, STT3A, DPP9, NCOA2, YBX3, TOM1, HEXIM2, PLEKHJ1, MUS81, CBLN3, SRP54, TGFBR1, DHRS3, TIPARP, SLC4A2, TRIP11, UVSSA, LOC128125816, ATXN1, PEX10, TPRG1, KLC1, DUSP28, CRYZL1, PHPT1, TRIP12, ZNF664, PLAUR, DMAC2, SPACA6, JAK1, ISCA1, BCS1L, NR1D2, HHATL, PAPOLA, ASAH1, RPS5, STAU2, SIN3A, GPR62, TADA2B, CASP7, RAB43, TRIM13, NPC2, DNAAF2, NPTN, THRB, PTMA, RPL7, CRIPT, KARS1, SUV39H1, COX4I1, ZBTB14, PICALM, YIF1B, BMAL1, KLHL36, TBCB, FBXL20, CUL4A, SWI5, IK, TPPP2, ZNF688, ABHD5, DAP3, GLYCTK, RELB, SAP30, CSDC2, FERMT2, TRIM41, C4orf36, POFUT4, SVIL, DDX56, VKORC1, LYNX1-SLURP2, ARHGAP5, UGDH, PLD1, SHBG, H3-3B, MFSD12, SHF, TXNL4B, ZBTB25, SPI1, SGTB, HNRNPDL, SOCS2, GPBP1L1, PGAP1, SF3B2, ARSB, ZNF331, PPP4R3B, SYDE2, ITGB6, KLF11, PPP1R15A, CSRNP1, ABHD2, ARF4, LYRM1, POLD2, PDE8A, GGPS1, AK3, SCO2, SREBF1, SYS1, KLF15, MEN1, PNPLA2, TAX1BP1, KHNYN, TNNC1, RAD54L, MPC2, KCNJ2, HSPA8, NRIP1, S100PBP, ODF2, TEDC1, HMGCR, SOX6, DAG1, SLMAP, NDUFAF3, SLC25A38, MORF4L2, CIMIP6, AKTIP, RHOQ, ACBD5, CLUH, PKM, CENPT, PCDH12, MRAS, HSPD1, SERTAD3, MYBL1, FER, ASMTL, TEX54, UBN1, PSMG3, PNKP, CD47, DDX20, ERN1, ACSL1, AHI1, TRIM63, ZNF3, BABAM2, GGA3, H2AC21, ALS2, ARHGEF17, ARPP19, ZNF251, PDIK1L, ADGRF3, PNKD, MYL12B, ANO10, SLC39A13, KLF10, PACS2, PTK2, SEH1L, KDM6B, KCNJ8, KEAP1, SSR4, RGPD2, ZBTB2, RETREG2, AP3D1, TMEM9, LINS1, NAMPT, RPRD2, ORC4, HDLBP, IREB2, ARHGEF1, C12orf57, CNOT8, PRXL2A, DDX17, HEY2, MICOS10, SLC27A1, ATE1, ZNF395, SMYD4, CKAP4, LPP, ANAPC13, HEBP2, PIPOX, SLC8B1, MLX, CSDE1, PANK1, NCAPD3, RUMY2, PACSIN3, ATOX1, C1orf54, PPP1R13L, TNS2, ZNF76, C12orf75, ABHD8, CBLL1, BSG, FAM76B, SLC2A4RG, AP4M1, CENPN, SLC35B1, PSMB10, P4HA2, CCDC9, DDX5, ATXN2L, NXF1, HMGXB3, CD82, UTRN, HIPK3, CLPTM1, PPP1R3E, SLC39A1, DCK, ZNF436, ZNF200, PUM2, PUF60, ARHGEF11, FMC1, GPAT4, SIRAL2, PEX2, ACTMAP, PODNL1, SLC38A1, PER2, UBP1, ZNF219, NDUFV1, PHLDB3, H3-3A, DYRK1A, ADGRE5, APLP2, ULK1, SPRTN, HIF3A, KAT6B, CLDND2, ZFY, RCOR3, NUDT21, KLHL21, DDX1, ECD, MADD, PPFIBP1, MFSD8, NNT, RAB3C, KLF9, SCO1, ETV5, SEC61A1, DNAJC14, SEPTIN1, SCAP, PGRMC2, TBPL1, CNEP1R1, DDIT3, TSACC, MED26, LAPTM4B, MYL5, NRSN2, PAIP1, AP4S1, CD63, ACAP3, ADSS1, ALDOA, TSPAN32, TFEB, SLC12A4, RNF103-CHMP3, EXTL1, KCNAB2, PRXL2C, SPAG4, FITM1, FAXDC2, RNF31, ADRM1, NDUFC1, ASS1, MEPCE, YWHAZ, TRIM45, CCNE2, RUFY3, TMEM170A, LDB3, FLNC, HECTD2, ALDOC, TDRKH, ARFGAP3, FAM177A1, KDM3A, BMPR1A, PRC1, AIP, ATF5, KLHL24, ARMC5, FAF2, GORASP2, SCAF8, MCM4, FKBP3, S100A13, DRC8, SLC25A45, MAP3K5, RPL3, ZNF225, MIDN, DENND4B, ZNF491, NR2C2, SHLD2, ZBED5, DNAI1, ALDH3A2, ECI1, SESN3, RNF138, AMOTL2, RHOA, PBLD, GPN3, FUNDC2, ASCC1, SCAF11, USP20, ZBTB7A, ACO2, INTS6, PACRG, STIM1, LIMCH1, EPM2A, TMEM8B, MSL2, NQO2, CSTF3, H2BC4, NME2, ICE1, WBP2, PRMT1, EPS8L2, LPO, OSBPL3, ELF1, ATP6V0E2, AKT1S1, MFSD11, CCNQ, PDHX, CPLX2, PEG3, RAB33B, NRBP1, PITPNB, TRIM23
Column: 12864_2025_11679_MOESM4_ESM.xlsx-Sheet1-Genes_associated_with_CAR-downTSS_within_heart_p2

Genes (371): CNOT8, DDIT3, PABPC1, ARMC5, NXF1, DCAF13, GUCD1, TEX54, PPP4R3B, STT3A, RFX1, NUCKS1, CBLL1, AP4B1, CLUH, NCOA2, HDAC6, KCNH2, ZIM2, HHATL, EPM2A, LANCL2, AKT1S1, SEH1L, STIL, ZNF687, HACD1, ATOX1, NAIF1, MAPK7, DCAF11, ZNF143, TDRKH, PACSIN3, ESYT2, LCN12, MEPCE, SLC5A6, GLRX5, RNF40, G3BP1, H4C2, PITPNB, CCDC9B, THAP6, TOM1, ZC3H4, FAF2, PTMA, FITM1, ADSS1, SHF, HSPA8, HSPB6, CAVIN3, ITGB6, UVSSA, KLHL36, NPTN, MAPKAPK3, HSP90AB1, HNRNPA2B1, ZNF250, CDNF, SYS1, USP11, SSBP2, TEDC1, H3C1, GABPA, ZNF76, PDIK1L, HNRNPLL, LYRM1, SCAF8, LOC128125816, NOL3, SPAG4, NQO2, CENPT, GPBP1L1, HNRNPH3, TRIM41, PPP3CA, HMGCR, NDUFAF3, HNRNPUL1, ZBTB14, NFKBIA, ZIK1, H3-3A, MPP3, AMOTL2, AKTIP, RPL3, C12orf57, ANKRD12, PNPLA2, DALRD3, RAB33B, ASAH1, ATP6V0E2, MT1E, CUL4A, RNF138, MLX, GPHN, UBP1, SESN3, PDHX, ATP1A1, SLC41A1, E2F8, SAP130, ABHD8, RHOA, KAT6B, GLRX2, ACO2, ADGRF3, ABCB6, LDB3, GART, YWHAZ, NKIRAS1, TRIM45, ZZZ3, STIP1, TPRG1, ETV5, DENND4B, SLC27A1, ISCA1, NRSN2, DYRK1A, TBCB, POLD2, DUSP3, DCAF6, SOCS2, ORC4, CD82, LNPEP, ATP5PB, ARF4, IREB2, UBN1, MADD, PAPOLA, CASP3, TECR, MTHFR, PICALM, ALDH3A2, ATP1B1, TOR1AIP1, DDX5, CENPX, TMEM170A, PPM1B, TOB1, ATP5PF, PPP1R3E, FER, SHBG, SAFB2, RPS26, FAM177A1, TMEM9, FITM2, PSMB10, TXNL4B, PI4KA, LINS1, MRAS, NR1D2, SYNCRIP, PPFIBP1, ANKRD37, HGS, DUSP28, UGDH, ARHGAP33, HIF3A, SETD9, ATF4, PRMT1, LYNX1-SLURP2, ELP5, WBP2, PPP1R13L, SERTAD3, PRDX6, PDE8A, CARS2, SAP30, S100PBP, EPS8L2, DMAC2, MFSD8, MPC2, PBLD, KLHL24, BZW1, TNS2, HDLBP, TMEM8B, YARS1, YBX3, FMC1, TMEM150A, NPM1, COPS4, SLC25A45, DNAAF2, ADRM1, TNNC1, TRIM63, NUDT21, H2BC4, CSDC2, CKAP4, NPC2, TSACC, DRC8, EIF5, NCKAP5L, ATG101, P4HA2, SLC35A5, CCDC18, ADAM17, TYW1, GLYCTK, RETREG3, ZNF219, ASMTL, PPP1R15A, PCIF1, MSL2, VPS26A, PHKG1, RBM15, MYOM3, RNF103-CHMP3, LRSAM1, BMAL1, MYL5, SLC7A6, MAN2C1, H3-3B, PACRG, MEN1, SSR4, PSD, UBAP2L, HSPB7, BOLA2B, DDX17, PRXL2C, CCDC9, KLF9, SEC22C, CLDND2, MORF4L2, CACYBP, PACS2, H2AC21, KLF15, JAK2, ZBTB2, PNKP, SIRT5, ARHGAP5, ZNF3, PROCA1, ZBTB43, PGRMC2, SLMAP, FUNDC2, KDM3A, METTL8, FAM174B, TSPAN32, USP36, ZHX1, FKBP3, AP4M1, ZNF688, ATE1, IP6K3, TRIP12, CLPTM1, RPRD2, DDX20, HEXIM2, RGPD2, GLUL, RUMY2, KCNJ8, SLC35B1, PLEKHJ1, ALS2, GGPS1, DCLRE1B, CIMIP6, STK25, EPC2, NR1D1, ACTMAP, ATP5MC2, CRIPT, NNT, PHPT1, TCP11L2, ANKRD9, SPI1, THRB, SPRTN, HEBP2, FAXDC2, ANAPC13, PNKD, CCM2, PEG3, KLHL21, DPP9, ISOC2, INTS6, GORASP2, KEAP1, ZNF22, TRIP11, PEX16, SWI5, NBR1, ABHD2, ANKRD27, UCHL5, CSDE1, HSPD1, CENPN, ZBED5, SLC39A1, RUMY1, SCAF11, MYO9A, MUS81, NAMPT, PRKAR1A, PLEKHF1, TIPARP, NR2C2, DNAJC14, SUCO, RPS5, ECHDC3, SLC4A2, DGLUCY, DAG1, FKBP5, SGMS1, MAP3K2, ALDOA, PIPOX, GPD1L, DAP3, FAM76B, CADM1, NDUFC1, RCOR3
Column: 12864_2025_11679_MOESM4_ESM.xlsx-Sheet1-Genes_associated_with_containing_CAR-downTSS_within_heart_p3

Genes (5): TEDC1, STIL, NAMPT, CENPN, MCM4
Column: 12864_2025_11679_MOESM5_ESM.xlsx-deGenes_CommonInHSAMC1HASMC2-gene; 12864_2025_11679_MOESM5_ESM.xlsx-deGenes_CommonInHSAMC1HASMC2-symbol_HASMC1

Paper: PMC12090464 (part 2 of 2)
